Source: Rummagene, which extracts columns of genes from supplementary tables. Genes are given as human symbols even where the study used another organism, and not in the table's order.

Genes (14): BARX2, COL5A1, CYS1, ECRG4, GDNF, HLA-G, HOXB13, IGFN1, MGARP, MUC12, OTOA, PLAU, SKA3, SUSD4
Column: oncotarget-08-110358.nxml--Gene
Caption: to the NSBoosting algorithm, 500 iterations were performed for each module in each step. **1**  The differentially expressed results and estimates of 15 selected genes using NSBoosting approachLOC150197SUSD4HLA-GMGARPSKA3CYS1COL5A1PLAUGDNFOTOAIGFN1C2orf40BARX2HOXB13MUC12

Paper: PMC5746388
